Paper: PMC12653618
Gene lists read by software from the paper's tables and supplementary files (Rummagene). Names were converted to human gene symbols, whatever the organism studied; row order is not kept.

Column: ijms-26-11143.nxml-Table_1-TLR
Genes (8): TLR8 TLR7 TLR2 TLR10 TLR4 TLR9 TLR5 TLR3
